Paper: PMC7763613
Source: Rummagene, which extracts columns of genes from supplementary tables. Genes are given as human symbols even where the study used another organism, and not in the table's order.

Column: life-10-00344.nxml--Target
Caption: B cells compared to rituximab [149,150]. MoAbs and their cardiotoxic effects are summarized in **Table 1**  Cardiotoxicity of monoclonal antibodies (MoAbs) in hematologyCD20CD38SLAMF7CD30PD-1CD33CD19/CD3BCMACD22CD19CD79aC5aIFNγIL-6
Genes (9): IL6, SLAMF7, CD22, CD33, CD38, TNFRSF8, TNFRSF17, C5, CD19
